Paper: PMC4990306
Source: Rummagene, which extracts columns of genes from supplementary tables. Genes are given as human symbols even where the study used another organism, and not in the table's order.

Column: ijmm-38-03-0737.nxml--CGAP_gene_symbol
Caption: phosphoprotein 2 (SCAP2) gene was increased 1.61-fold compared with the siRNA control A549 cells (**Table I**)  List of integrin and associated partial genes with changed expression identified by microarray analysisITGB3BPITGB8ITGB1ITGA2ITGB2ITGB7ITGAVITGA6ITGA9ITGBL1ILKSCAP2SLA2SHDMYOCRASL11BROCK1BRAFPTENP1TENS1TLN1TLN2
Genes (21): BRAF, ILK, ITGA2, ITGA6, ITGA9, ITGAV, ITGB1, ITGB2, ITGB3BP, ITGB7, ITGB8, ITGBL1, MYOC, RASL11B, ROCK1, SHD, SKAP2, SLA2, TLN1, TLN2, TNS3
